Gene lists read by software from the paper's tables and supplementary files (Rummagene). Names were converted to human gene symbols, whatever the organism studied; row order is not kept.

Genes (826): HLA-B, AMER1, NTRK3, CDC42, GRIN2A, BCL10, RELA, ARID1B, PDPK1, NKX2-1, HRH2, ELOC, GDF1, BTG1, MTUS1, FGFR1, KDR, P2RY8, GEN1, CCND1, TNFRSF14, C1S, LASP1, ARID5B, RAD51B, WWTR1, NR3C1, CCND2, LTK, PDK1, FOXO1, RNASEL, PTCH2, ARID1A, FNTA, ABCB4, KMT5A, USP48, HCK, SMAD2, PTPN13, PRDM14, RXRA, FAT1, VEGFA, APOB, MSH4, RARA, TENT5C, LIMK1, HLA-A, MAML1, PDCD1, MSH3, RICTOR, TCF7L2, PTEN, MST1R, KDM6A, GPR101, FCGR3A, ITGB2, RAD51C, CFLAR, CDKN2C, FANCC, MST1, NPM1, BACH1, RB1, FAS, EP300, FANCL, MALT1, PIK3R2, NOTCH4, DNMT3B, PTK2, RRAS, RHOA, FGF3, FAM135B, GSTT1, KIF5B, TPM3, AIP, CHD4, ETV6, MYCL, GID4, SMARCA2, FANCE, BAK1, FCGR2B, PIK3C3, H1-2, BLM, NUF2, HSPA4, KLF4, GDF15, B2M, NTRK2, MAP3K13, CSF3R, TAP1, SYK, GNAS, CALR, PRKDC, CTCF, NSD1, CDK12, SLIT2, H3C12, SMARCE1, FGF14, FPGS, STAG2, MAP3K14, ADGRB3, HUWE1, PDGFRA, SDC4, WEE1, DAPK1, IDH2, H3C2, BRCA1, EPHA7, PHF6, TSHR, CROT, GABRA6, MUC1, RARG, TRRAP, SMARCB1, SUFU, PTPRO, ERRFI1, CUL3, BCR, PRKACA, PRKCI, NTRK1, NUTM1, NF1, FLT3, NRG1, YES1, SF3B1, LYN, IKZF1, WRN, CSF1R, THADA, SMAD4, MET, SMO, RUNX1, TSC1, ELANE, CDKN1A, DNMT1, CYSLTR2, CYLD, H3C1, RUNX3, LRP1B, PPM1D, RRAS2, PRKAR1A, SRD5A2, RNF43, MYH9, TSC2, FANCG, NRAS, TP73, ALK, CDKN2A, STAT5B, SMCHD1, MAX, EED, SMC3, CDX2, MACF1, MEN1, BCL2L11, IFNGR1, PPP4R2, H3C14, NUP93, PRDM1, PCBP1, FOXA2, TOP1, NFATC2, FRK, CIC, ZNF521, B4GALT3, PPP2R1A, CHD7, DIS3, FANCF, BAP1, MDM4, WNT10B, GNRHR, ZRSR2, USHBP1, NEK11, FANCD2, MGA, FANCM, SMARCA4, PRKCG, ERBB3, PTPRT, HDAC1, GPC3, TFG, RIT1, ABRAXAS1, KRAS, TP53, AKT1, PLK2, NOTCH1, NSD2, CTNNB1, PTP4A1, RRAGC, MAP2K1, H3-3A, RPL22, NFKBIA, AKAP9, WAS, KMT2B, MRE11, CHEK1, F8, NT5C2, BTK, ALOX12B, MSH2, KIT, KIF1B, CBLB, FLCN, DROSHA, DUSP6, STAT4, HDAC3, RHBDF2, BRCA2, FANCB, CDK8, TOP3A, MDC1, AXIN2, ADGRB2, RAD50, ABL2, WNT7B, SRCAP, MSH6, TUBA1A, KEL, KMT2A, EPHA5, RPS6KB2, SOS1, DNAJB1, RYBP, TGFBR2, XRCC2, DCUN1D1, GALNT12, TBL1XR1, CFH, TUBG1, PIK3CB, MCL1, SF1, ARFRP1, TOP2A, TNFRSF8, MSI1, CDKN2B, PTPRB, CYP17A1, GATA1, FGF10, MAP2K3, EPHB4, FGF19, MYOD1, MAPK8IP1, ANGPT2, GNAQ, ACTL6B, H3-3B, BARD1, CDC25C, EZR, JUN, CEBPA, CUL4B, ICOSLG, FGF6, PTPRS, MS4A1, BRAF, SPRED1, LATS1, DUSP4, ACVR1, BCORL1, TIPARP, MTOR, ETV1, CDK2, KAT6A, KMT2D, MTAP, DDX3X, STAT1, FCGR1A, FYN, PPARG, IRS2, EIF4E, EPHB2, SERPINB4, ERF, RECQL4, ATRX, RPS6KB1, KMT2C, MYB, NFE2L3, MLH3, FCGR2C, RAD21, ARAF, SEMA3E, CFHR2, BTG2, KNSTRN, NUBPL, H2BC5, TCF12, EGFL7, GATA3, MSI2, SOX2, INHA, MITF, MYCN, H3C4, HLA-C, FGFR3, MPL, STK11, E2F3, SESN2, PIK3C2B, SH2B3, APC, ETV5, ZNRF3, NF2, ZNF217, RGPD3, ITK, YAP1, FUBP1, IGF2R, CTNNA1, IL10, ZFHX3, EWSR1, EML4, EPHB1, PPP2R2A, STAT3, ERCC2, TAP2, CHD2, CD79B, LCK, CDK6, EPHA4, CCN6, SETD2, COP1, SSTR2, PLK1, GLI3, TUBB, NAT2, TSHZ2, HIF1A, SMARCC2, U2AF1, PIK3CG, HOXB13, STAT5A, H3C13, C1R, MAPKAP1, PRSS8, GSK3B, SMARCD1, RAD54L, PSMB5, MECOM, FOXA1, DOT1L, PAX5, RAC2, WNT10A, ETV4, PRKCB, TYRO3, TPMT, NOTCH2, IFNGR2, ASXL1, STK40, RSPO2, SPRY4, FAT4, MUTYH, NFE2L2, TTF1, PIM1, DIS3L2, SGK1, KDM5C, PRKCA, POLD1, CARD11, ATM, NRG3, INPPL1, MLH1, SOX10, STAT6, IDH1, FANCA, RAD52, RPL5, PRKAA1, PPP6C, SLAMF7, PHOX2B, SEMA3A, SMARCAL1, MAP3K1, ADGRA2, H3C6, CCNQ, EZH2, CD274, TMPRSS2, IKBKB, HSD3B2, BBC3, NBN, H3-4, PDCD1LG2, FGF7, DDR2, ASCL4, RASA1, EIF4A2, SIX1, KDM5A, ERCC1, NAT1, HMBS, ELAC2, ZNF148, CHUK, CCND3, CDC73, EPCAM, RPA1, CTLA4, SNCAIP, AJUBA, PTPRD, EMSY, XRCC1, USP12, RXRB, BRIP1, ERCC3, SETBP1, HGF, ATR, HSP90AA1, PAK5, TLR4, SPEN, FGFR4, EPAS1, ANGPT1, FGA, BCL2A1, IGF1, STAT2, FGF4, ANKRD11, H3C8, MYBL1, RUNX1T1, ALB, VTCN1, SMC1A, BUB1B, SHOC2, ROCK1, CDKN1B, ACVR1B, RECQL, EGFR, SMAD7, EPHA3, PNRC1, BCL2L1, FGF12, WT1, FZR1, TUBE1, PBRM1, ASCL2, ASXL2, MAPK8, PARP3, HRAS, RBL1, SMARCA1, MEF2B, EZH1, PRKN, SERPINB3, SH2D1A, NFE2L1, CCNE1, BRD7, CD22, MERTK, EPHA2, CDH1, NKX3-1, RPTOR, ACVR2A, DPYD, KLF5, MSR1, FGFR2, AKT2, NAB2, MED12, PHF20L1, RARB, HES1, NEGR1, INPP4B, QKI, BCL2L2, SUZ12, GJB2, PAK1, CD74, ESR1, PMAIP1, GREM1, USP8, ZNF703, XPO1, TET2, WHR1, AXL, IL7R, KEAP1, RAB35, GATA6, MC1R, DICER1, SOX17, PDE4DIP, H3C10, EIF1AX, GPS2, PARP2, BABAM1, PRSS1, GNA13, SDHAF2, JAK2, XPA, ATIC, TCF3, HNF4A, ATF1, GAB2, CDH23, H3-5, LZTR1, NCOR1, TMEM127, VEZF1, PGR, CBR1, TRAF2, SHQ1, EGR3, BMPR1A, H3C7, XPC, FCGR3B, IL6ST, IRF4, BCL2, MYD88, FHIT, IRF2, AR, XIAP, ACTL6A, BIRC3, DNMT3A, HDAC4, CARM1, RAD51D, DAXX, PDGFRB, SDHA, UROD, MAP2K2, IFNAR1, IKBKE, CSDE1, PRKACB, TRPS1, RAD51, MAPK1, ROS1, CRKL, RTEL1, JAK1, CHEK2, RAF1, PAK3, LMO1, CDK4, UPF1, RBM10, CDKN1C, SMARCC1, CD70, PIGF, IGF2, PALLD, FAT3, SMAD3, RAC1, PSMB2, SDHC, PRKD1, ELF3, TBX3, XRCC3, AURKA, FH, SLC4A1, BCOR, AXIN1, RHEB, NTHL1, DDR1, CBL, IGF1R, SLX4, PTP4A3, MAP2K4, TERT, TP53BP1, TNFAIP3, SRSF2, CD276, PTPN11, FBXW7, TP63, TRAF7, PLCG2, TNFSF13B, AURKB, PDE11A, CRLF2, APLNR, SLC34A2, TUBD1, PTCH1, TNFSF11, GATA2, MYC, MAF, TGFBR1, PIK3CD, DDB2, HSD3B1, TAF1, HSD17B3, TYR, NOTCH3, SPTA1, SRC, PLCG1, HNF1A, EPHB6, CENPA, HDAC2, FANCI, VHL, EXT2, ERG, SOCS1, PALB2, MSH5, SESN1, C1QA, ARID2, PIK3CA, ABL1, PREX2, RPS6KA3, BRD4, VEGFB, PMS1, SBDS, LATS2, MAPK3, TET1, CD79A, IL6R, PROKR2, PIK3C2G, KMT2E, NCOR2, INSR, INPP4A, BCL6, HDAC8, IRS1, IFNAR2, ROBO1, CXCR4, CBFB, RXRG, HDAC9, CREBBP, CFHR1, FCGR2A, REL, SOX9, POLH, PARP4, NSD3, PIK3R3, UGT1A1, MDM2, RET, SPOP, H3C3, POLE, PMS2, NCOA3, SMYD3, ID3, PARP1, CUL4A, RPS14, ADGRB1, EXT1, KLHL6, ERBB2, INHBA, FOXL2, ERCC5, RPS6KA4, SESN3, ERCC4, GATA4, AKT3, CRBN, TEK, GRM3, CASP8, APCDD1, FOXP1, PSMB1, GLI1, TACC3, FGF23, H3C11, FLT4, PIK3R1, JAK3, EDNRA, MKNK1, POT1, SDHB, GNA11, ERBB4, SDHD, FLT1, AGO2
Column: DataSheet_2.xlsx-Total_genes-A2M
Caption: date, only 13 cases have been reported (including the present case) (5, 7–17) ( **Table S1**)  Summary of pediatric ependymoma cases with extraneural metastasis  Click here for additional data file

Paper: PMC9706190
